Gene lists read by software from the paper's tables and supplementary files (Rummagene). Names were converted to human gene symbols, whatever the organism studied; row order is not kept.

Genes (11): HDAC1 JAK2 MAOB MMP2 NFE2L2 NFKB1 PARP1 PTPRC RELA STAT1 TLR4
Column: v1.xml-TABLE_1-Name; v1.xml-TABLE_2-Target; v2.xml-TABLE_1-Name; v2.xml-TABLE_2-Target

Paper: PMC13398650
